Paper: PMC5814270
Gene lists read by software from the paper's tables and supplementary files (Rummagene). Names were converted to human gene symbols, whatever the organism studied; row order is not kept.

Column: oncotarget-09-7928-s003.xlsx-DLBCL_MIRS-GENES-Row_Labels
Caption: Analysis (IPA) analysis. In DLBCL, 970 miR-mRNA pairs with opposite expression patterns were identified (**Supplementary Tables 3A and 3B**)
Genes (291): ACSL1, ADAM10, ADAMTS2, ADGRG2, ADM, AFF3, AGFG1, AICDA, AK4, ALOX5, ALPK2, ANKRD29, ANKRD44, ANLN, ANP32E, AQP9, ARHGAP29, ATP1B1, AURKB, AUTS2, BACH2, BBX, BCAT1, BCL11B, BCL7A, BHLHE41, BID, BIRC5, BLOC1S6, BRCA1, BTLA, BZW2, C7, CA12, CALD1, CALR, CAMK2D, CBX5, CBX7, CCDC50, CCL8, CCNA2, CCND2, CCNE1, CCNG2, CD163, CD200, CD28, CD47, CD69, CDC25A, CDC42, CDC6, CDK6, CELF2, CELSR1, CENPF, CEP120, CHAC2, CHD2, CHEK1, CHIC1, CHL1, CILP, CIRBP, CKS2, CNOT6L, CNR1, COL11A1, COL1A1, COL3A1, COL4A3, COL4A4, COL5A1, COL5A2, COL9A3, CPEB4, CPM, CR2, CREBRF, CRISPLD2, CTLA4, CTPS2, CTSB, CXCL12, CXCL14, CYLD, DDX5, DDX6, DENND5B, DEPDC1, DEPDC1B, DIP2C, DMXL2, DNAJC3, DPF3, DUSP5, E2F7, EDNRB, EGFR, ELL2, EME1, EML6, ERAP1, ESPL1, FAM169A, FCRL2, FGL2, FOXM1, GALNT3, GINS4, GLCCI1, GMDS, GMNN, GPR137B, GSE1, H2AX, HHEX, HILPDA, HIPK3, HK2, HMMR, HOMER1, HS3ST3B1, HSPA6, ICOS, IFI44L, IGF1, IGFBP3, IGFBP5, IKZF2, IL10, IL6ST, INPP4B, ITGA4, ITK, ITPRIPL2, KAT2B, KCNH8, KIF23, KLF2, KLHL14, L3MBTL3, LBH, LDLRAD4, LIFR, LOXL2, LRRC32, LYPLAL1, MAF, MAP3K1, MAP3K20, MARCHF1, MATN2, MATR3, MBD4, MBNL1, MBNL2, MCC, MCL1, MCTP2, MEF2C, MEOX2, MGLL, MIDN, MIER3, MIS18A, MSI2, MYBL1, MYOCD, NAMPT, NAP1L3, NCAPH, NCOA2, NFIB, NLN, NPHP3, NR1D2, NSMCE4A, NUCKS1, OGA, OSBPL3, PAPOLG, PARM1, PARP8, PBK, PCDH9, PCLAF, PCM1, PDE7A, PDXK, PHC3, PHTF2, PI15, PLAU, PLEKHF2, PLOD2, PMAIP1, PNISR, PNKD, POLQ, PPM1A, PPM1K, PRDM15, PRKACB, PRR11, PRRC2C, PRRX1, PSTPIP2, PXDN, RAB31, RAB8B, RACGAP1, RAD51AP1, RALGPS2, RBMS3, RHOBTB3, RICTOR, RORA, RRM2, S100A8, SATB1, SCAI, SEC14L1, SEC62, SERPINE2, SESN3, SLC16A7, SLC1A2, SLC22A3, SLC25A37, SLC26A7, SLC30A4, SLC31A1, SLC38A5, SLC40A1, SLC7A5, SMARCA4, SNX30, SOX9, SPOPL, SPP1, SPTBN1, SRSF11, ST6GAL1, ST8SIA1, STEAP1, STRBP, SYBU, SYNE1, SYNPO2, TARDBP, TBC1D4, TBC1D8B, TCL1A, TFPI, TFRC, THBS2, TIA1, TMEM97, TMF1, TNFSF11, TNPO1, TOB1, TP53INP1, TPM2, TPR, TRAF5, TRIB2, TRIP13, TSC22D3, TXNIP, TYMS, UBE2S, UHRF1, USP45, USP6NL, VAPA, VCAN, VIM, VSIG4, XK, YAP1, YIPF4, ZBTB18, ZDHHC2, ZFAND4, ZNF207, ZNF608, ZNF83, ZWINT

Column: oncotarget-09-7928-s003.xlsx-FL_GENES-MIRS-Row_Labels
Caption: Analysis (IPA) analysis. In DLBCL, 970 miR-mRNA pairs with opposite expression patterns were identified (**Supplementary Tables 3A and 3B**)
Genes (22): ADGRG2, ANKRD29, BCL7A, CXCL12, CXCL14, EGFR, EML6, ENTPD1, ITK, LIFR, MATN2, MME, PMAIP1, PRDM15, PRICKLE1, RGCC, SLC26A7, SNX30, TBC1D4, TRIB2, TTBK2, ZNF608

Column: oncotarget-09-7928-s004.xlsx-FL_GO-Biological_Process-Unnamed_5
Caption: to establish associations between miRs and the biological processes they regulate (Figures 3A-3B and **Supplementary Tables 4A-4B**)
Genes (11): EGFR, ENTPD1, ITK, LIFR, MATN2, MME, PMAIP1, PRICKLE1, RGCC, TBC1D4, TRIB2
